Paper: PMC12446539 (part 2 of 3)
Gene lists read by software from the paper's tables and supplementary files (Rummagene). Names were converted to human gene symbols, whatever the organism studied; row order is not kept.

Column: mmc2.xls-1182_0_05-Unnamed_56
Genes (17): MAP4K4 EGFR CDK6 CDK11B STK33 TNK1 PRKX CHEK1 EPHB1 PASK MINK1 CLK3 PTK6 RIPK1 STK11 AURKB MAP2K5

Column: mmc2.xls-1182_0_05-Unnamed_57
Genes (26): UCK2 CDK16 CDK5 EPHA5 AURKA MLKL PLK1 HKDC1 CKS1B GRK2 PKMYT1 RIPK2 BUB1 RPS6KB2 JAK2 ATR ATRIP CDK1 DCAF1 HUS1 VRK3 DGKE ROR1 UHMK1 TK1 CKS2

Column: mmc2.xls-1182_0_05-Unnamed_58
Genes (14): DLG3 PRKAR1B STK26 RIPK4 PACSIN1 CNKSR3 SRPK1 CDKN1A MARK3 PDK2 PFKFB4 PRKAR1A NDRG1 MARK4

Column: mmc2.xls-1182_0_05-Unnamed_59
Genes (111): PRKACB NEK9 CIT CDK7 MAP3K21 PANK3 EIF2AK3 NME3 CAMK2G PDK3 CCNK STK38 NEK6 DDR1 STK25 BUB1B NEK3 TBK1 PRKDC MAP2K3 ADCK5 CDK17 CDC42BPG WNK1 AGK TBCK RIOK1 TJP2 THNSL1 RPS6KA4 PBK TYK2 BMPR2 MAPK3 ERBB2 MAP2K7 CDK12 PTK2 EIF2AK2 NCK1 PRKD2 GNE TAOK1 PIK3CD EPHA2 CAMK2D ARAF TTK PIK3R2 PRKAG2 PALS2 PIK3C2A MAP4K5 NRBP1 DGKA MAP2K1 PTK2B CAMK2A AAK1 FER DGUOK MAST2 EPHB4 PRAG1 AK6 PRKAG1 MET MAP3K6 PRKAB1 MAP4K3 CDK18 MELK PTK7 PANK1 CASK NCK2 VRK2 ILK PI4KA NOL9 XYLB DGKH SCYL3 PI4K2B AXL MAP2K6 GRK6 ROCK1 ITPKC CDC42BPB DCK TRMT2A PI4K2A TKFC PAK3 PRKD3 PIK3CB IRAK4 ABL2 PANK4 ATM PCK2 CDK9 CHUK ROCK2 EPHA4 CDK13 COQ8B NME6 MAP3K2 STK3

Column: mmc2.xls-1182_0_05-Unnamed_62
Genes (54): DCK TJP2 PRKAR1A THNSL1 PRKAG2 NCK2 MAP3K21 DLG3 XYLB PACSIN1 PANK4 GNE DGKH CKS1B PI4K2A PFKFB4 DGUOK ATRIP CDKN1A PIK3C2A TK1 PIK3CB NCK1 CKS2 PANK1 DCAF1 PI4K2B PRKAG1 DGKE PCK2 PRAG1 AK6 PI4KA DGKA PIK3CD CCNK CNKSR3 PANK3 HKDC1 TKFC PRKAR1B COQ8B ITPKC NDRG1 AGK NME6 PRKAB1 NME3 NOL9 HUS1 UCK2 PALS2 TRMT2A PIK3R2

Column: mmc4.xls-Hsp90AB1_interactors-2000-2023_QIAGEN_All_rights_reserved
Genes (715): EPHB6 EGFR SYK DNMT1 PTPN22 MTHFD1 NFRKB CAMK2D MAP4K1 RPL5 ASB6 FRK SRPK3 KAT8 CFTR MYC NCKAP1 TXNRD1 CAPN1 DDX5 ZBTB20 UNC45B ARHGAP1 AURKC MAPK15 PRKD2 TAB2 KLHL22 MKX ULK1 RET DAPK3 PUS7 NEK8 LRSAM1 DDR2 EPHB1 STAT3 MAP4K2 PARK7 TIMP2 SLC9A1 LATS1 MYLK4 CHORDC1 NUDC GRK2 PDGFA EPHA1 HSPH1 PFAS MINK1 RPS6KA6 ZBTB49 CDK6 KEAP1 KLHL26 FLCN TLR9 CUL3 CLCN1 AKT2 NR3C2 SRPK1 TRIM56 LIMK2 DYRK3 SREBF1 ILK MAP2K5 CD79A ABCC1 AURKB PSMD1 FGFR3 ACTN1 FES PKN1 CUL2 NCSTN CCDC117 STK32C FBXO40 PIH1D1 TSC1 FBXL2 LRP1 DNAAF9 CSNK1A1 BCL6 SLC6A4 SDF2 STARD13 FHIT HECTD3 BBX FBXO17 HCFC1 TP53RK PRKX DICER1 ASB3 AXIN1 MAFG CAMK2A KLHL10 FBXL14 OPRM1 PINK1 BMPR1A NR2C2 RANBP9 PRKD3 STIP1 FBXW11 CLK2 TNK1 LY96 NELFE GABARAPL1 RPLP0 FGFR1 KPNB1 MYH9 ANXA2 WNK4 E2F1 LAMP2 SUV39H1 HBB HERC6 SIRT2 MAP4 CXXC1 UHRF1 RCBTB2 MERTK CUL1 FBXO4 BRAF HSF2 TXN KCTD8 PKN2 GBP1 HP1BP3 NR1D1 LNX1 STAT1 NOTCH1 EPHA2 PRKCI FBXO10 PAK6 CLCN2 MAST1 KLHL38 PREB KLHL29 PRKN UNC45A ID1 LARP4B CYP2E1 IKBKG FASTK DAPK2 NUMA1 TFRC BMX PDGFRB LCK ACSL4 KCNS3 BRCA2 MOS CUL4B KHDRBS2 NAA10 RGS11 DUOX2 HIF1A KLHL25 FBXW5 PCGF3 DDX24 PRDM1 FLT1 CSF1R FBXO25 DDR1 HIF3A CDK14 PRKCB ESR1 ERBB4 FBXL8 PRKCQ POLR2A FN1 CLK3 EIF3H TPM3 HDAC1 APOBEC3G RPS3A THAP4 MAP1LC3A TRIM36 CTNNAL1 TRIM7 EEF2 FGR WASL FAM162A TAB1 ARRB2 AXL ZMYND10 DNAJC7 RGS6 TLR7 MB FBXL13 BCL2 CAMK2G E2F2 PKM FBXW7 SOCS6 GUCY1B1 MAPK14 GRK4 ACVRL1 GRPEL1 GPN1 SGK1 KCNH2 TLR4 ITGB2 CD38 NUP62 CAMK2B PRKCZ SLC34A1 BTK TSSK3 KDM1A CAMKV MDH1 CAMKMT ALK SIRT1 VPS18 GTF2IRD2 NUFIP1 MAP3K12 HDAC6 SLC1A2 RAC1 TRIM17 TARDBP ALDOA TPMT MAP2K1 CDK4 RNGTT BSG NR1H3 RNF19B IRAK2 NHLRC1 PIM3 STK38L KLHL36 MTA1 KLHL1 STK32B NTRK1 SCAP ANKMY2 ACTG1 AREL1 GRK6 TRIM37 MDM2 FBXO28 MAP3K15 HIPK4 EEF1A2 KSR1 RPS6KA3 STING1 APOBEC3B ISX PPID KCNA5 NOX5 KIT GABARAP FBXO38 PGK1 AIP MAPK4 LIMK1 RIPK3 BLK ABL1 SMYD2 HCK MAPK6 PRKCA LDHA RPL7 PRKAA2 JAK1 KLHL6 P2RX7 PRKDC STK33 TOMM34 IDO1 CDKN2A PLCG2 SETDB1 ROR2 SPAG1 RNF111 CDK11B SLC6A14 DET1 GSK3A TP53 TRIM73 MAP1LC3B KLHL34 TSSK1B TESK2 FOXP2 NPR2 CAMKK2 BRCA1 HTT KCNG1 KLHL32 SPTAN1 TSC2 CDK3 FBXO24 SH3RF2 MAP3K11 FBXO6 PASK CEBPE NFAT5 AIPL1 ANLN FBXW2 GRK7 BPIFB4 BID TAF10 STK36 POGK EPRS1 MAX FBXO9 CHUK ZC3H7B IRF2 PRKAG1 KLHL14 RIPK1 RAB3A TRIM10 DLX6 PCGF1 PIK3AP1 RPS6KB1 PNCK TESK1 CARM1 FNIP2 PRKD1 NR1I3 SP1 FGF3 CPEB2 VIM SNCA PRPF8 IPO4 NWD1 HMGCR SUGT1 KDM4B SMURF1 FBXL18 VPS41 STK11 NOX3 PRKAA1 PTGS2 RGS9 WWP1 IRF3 TNNI3K DCLK2 MDM4 UBA1 RHOB AGO4 CDK5R1 DMPK ASS1 MAP3K9 MSR1 TSG101 ZBTB7A CPEB1 CPEB3 CAMK1G FKBP4 MET RPS6 IARS2 WSB2 LTBP1 RAF1 PRKACB IDH1 PSAT1 TAOK3 FBXO34 AKT1 NFIC GTF2E2 PTK6 NTRK2 KLHL23 SLC12A3 STAT2 TBX22 PTK2B FANCA CAMK4 RPS6KA1 EIF4EBP1 THRA CHEK1 ENC1 RPS6KA5 PAFAH1B1 RAG1 TEAD2 CLU WT1 TIE1 FGFR4 RCBTB1 MAST2 LMNA PRKCG RPS6KA2 ACVR1C CNN2 HSPA9 SGK2 URI1 PPARD PCGF6 GLB1 ASB2 ZBTB17 ZNF74 HNF4A EPHA4 TRADD ALPK1 PDIK1L DYRK4 AMHR2 TSSK4 MATK GREB1 CDK2 GBA1 MAP3K5 YWHAB BECN1 NFKBIE CDK18 BRD4 KSR2 ACTB CAMKK1 NFKB1 BIRC3 CASP8 FOXD4L6 ANAPC2 PPP5C MYO3B MAPK7 TBXAS1 ACVR1B FBXO27 SF3B3 TSSK6 STYK1 NOX1 TYK2 AGO3 TRAF2 WTAP MRE11 MEPCE HMGA1 SIM2 ADRA2C ARAF MAP3K8 REV1 MAP4K4 TBK1 KBTBD4 RPSA TCP1 S100A1 RGS7 MAPT IRAK3 KPNA5 NEK11 CDK7 GRB2 PRKCH TFDP3 MYLK3 ANP32D RPS6KL1 CDC37L1 G2E3 FBXL12 KLHL15 ITK MAP3K1 KAT5 GABARAPL2 STAT5A CDK9 DYRK2 KCNA6 HNRNPA1 MLLT3 FBXL3 MYG1 RAB40A HERC4 APH1A PSKH1 RPS4X BCL2L1 ERBB2 ERBB3 PPAT INSR MTOR AICDA PRPF19 PSKH2 FLNA RYK TRIM2 GSK3B SNRNP200 RPAP3 TH GPX4 NANS TRIM32 TGFBR1 DTX4 RFWD3 RUVBL2 RPS6KC1 IKBKB UBA52 AARS1 MYLK2 PSMB5 TADA2A LYN RAD50 CILK1 SVIP RHOBTB1 CNR2 LRP5 GNB2 CEBPB C9 FNIP1 EPAS1 FKBPL DYRK1B ARMC5 TAB3 TNFAIP3 ZNF215 MUSK TRIM74 NDRG1 SPSB3 HIPK2 FOXM1 FER SLFN11 TP73 ACVR2B DMRTA1 TRIM49 CTNNB1 CDC25A IL1B KCNQ4 PLK3 IKBKE PI4K2A GNG2 RHOBTB2 BLM IRS2 CUL5 AARSD1 CDK15 HBA1 CDC37 CHAT EIF2AK2 RUVBL1 CD80 PIM2 NFE2L2 EIF2AK1 HBG1 ATF3 OGT MAP3K2 TRIM8 IGF1R MAP3K3 ASB17 CUL4A XPO1 FBH1 NMNAT2 PRKCE GAN LGALS3BP MAP3K14 LATS2 PTK2 FASN MAP3K6 FBXO3 RAPSN SGK3 FBXO33 APEX2 TTC1 ITGAL TNK2 LMTK3 SPSB1 NFKBIB NTRK3 TRIM41 YES1 CACYBP FBXL15 GNAI2 TRAF3IP2 APOBEC3C FLT4 STK38 NR1I2 NEK9 SKP2 RNF10 ITGA2 FYN NUAK2 YWHAZ TTN NBN TYRO3 ASL ZBED4 TCF25 MAP2K7 PIWIL2 INSRR NASP KLHL13 ITPR3 RNF40 HSPB1 REST FKBP8 PRKG2 KBTBD7 ASB4 BTRC TSSK2

Column: mmc4.xls-Hsp90AB1_interactors-Unnamed_2
Genes (706): ITK NFKBIB TP53 HP1BP3 FASTK RPS6KA1 RPS6KL1 SH3RF2 HECTD3 ATF3 KCTD8 PTK6 VPS18 KEAP1 PRKD3 MAST2 FBXL13 BLM PIWIL2 OPRM1 CAMK4 EEF2 HNF4A NFKB1 ARAF NR2C2 HERC4 FOXM1 ZBTB49 MYG1 AURKC GAN TBXAS1 PNCK SLC34A1 TNK1 CDK6 GNB2 EEF1A2 KLHL38 BRD4 INSR NOX5 FN1 SGK2 ERBB3 CLK3 MATK RGS6 SKP2 KPNA5 ABCC1 ASB17 ASS1 DDR1 RPS6KC1 ACVR2B IKBKB PRPF19 NELFE EIF4EBP1 CAMK2G GNG2 MAST1 NHLRC1 EPHB1 E2F1 PRKN DDR2 TRIM8 KCNH2 NCKAP1 PCGF6 DAPK2 REV1 TYK2 INSRR SYK SETDB1 ASB2 MAP1LC3A PTPN22 FGF3 FBXO34 URI1 HMGA1 KSR1 P2RX7 PRKCH GABARAPL1 MAP3K3 DNAJC7 NOX3 DDX5 RIPK1 BSG NANS PUS7 GPX4 SPSB1 MAFG SOCS6 RAG1 CDK18 ACSL4 GTF2E2 MAP3K9 IKBKG PRKDC DMRTA1 FBXL15 ALK FBXL18 HCK NAA10 IDH1 CXXC1 KLHL26 TOMM34 STK33 ALPK1 MOK RCBTB2 CCDC117 KLHL34 GBA1 PDGFRB FOXP2 FBXL2 NEK11 PPAT CUL1 STK32B SF3B3 FBXL8 PFAS MKX CUL5 RPS4X SPTAN1 NUMA1 TIE1 KBTBD4 ITPR3 KHDRBS2 CHUK DMPK GSK3B LIMK2 TLR7 PDIK1L SUV39H1 NASP EIF3H TRAF2 SDF2 SLC12A3 IRF3 RPS6KA6 CASP8 RPS3A TAB3 RPSA EGFR HSPA9 NDRG1 CACYBP MINK1 RNF40 KLHL22 RFWD3 TIMP2 MLLT3 MDH1 PRKCI ACVR1C DYRK3 DCLK2 STAT2 PREB FBXO3 CLK2 ALDOA NFIC NR1I2 BMPR1A CDC25A TTC1 PIH1D1 CDC37 MAP3K2 FLT4 TFRC RNF111 AXL CTNNB1 RIPK3 SLC1A2 MAP4 MSR1 SPAG1 KAT8 LATS1 MAPT FBXO6 NFRKB FER MAP3K12 EPHA1 CLU AMHR2 NUP62 ILK TGFBR1 RNF19B STK36 SVIP AGO3 TNFAIP3 CLCN2 RNGTT TPMT RPS6KB1 HMGCR TRIM2 ANAPC2 APOBEC3B NPR2 KBTBD7 TSC2 AARS1 DYRK1B AREL1 TRIM41 PSAT1 CUL4A AARSD1 PRKCZ EPHB6 KCNS3 RPS6KA2 TLR4 PLCG2 DAPK3 EPRS1 STYK1 MAP4K2 ABL1 SIRT2 PRKCG MAPK7 EPAS1 STK38 NEK9 KSR2 IRS2 POLR2A MAPK15 PAK6 MERTK CAMK2B PRDM1 FBXO28 GRB2 HTT FBXO40 DLX6 MAP3K5 KCNG1 C9 PIK3AP1 MYLK2 KLHL15 MAP4K1 GSK3A SUGT1 DUOX2 MOS GLB1 NFE2L2 MAPK4 CLCN1 PRKACB BLK FBXO4 MET KLHL32 DNMT1 PRKCQ KLHL36 TRAF3IP2 FBXO27 UBA1 GRK4 SLFN11 STAT3 FBXW7 RUVBL2 BIRC3 MRE11 NBN ZMYND10 FGFR4 RAB3A IPO4 PINK1 MYC PRKCB BID DICER1 EIF2AK1 MTA1 CHEK1 LDHA RAF1 CNR2 BMX MAP3K8 FGR IDO1 LRP1 FGFR1 TAOK3 CAMK1G TPM3 PPARD TH RPL7 NR1D1 ARHGAP1 ASL TSSK3 MAP1LC3B KDM1A TNNI3K FNIP2 SCAP TRIM36 PIM2 E2F2 PSMB5 PIM3 PKN2 WT1 ANKMY2 CAMKK1 MAP2K5 UHRF1 MYLK3 BCL2 CDK7 CEBPB THRA ACTN1 RPS6KA5 APEX2 RAC1 FLNA PCGF1 MDM2 NR3C2 ERBB2 HDAC1 MYO3B FAM162A DYRK4 TAF10 WTAP CSNK1A1 SRPK3 MUSK THAP4 ACVRL1 NFKBIE CDK3 HIF1A HBB EIF2AK2 RPAP3 TCP1 MYH9 SREBF1 TRIM37 CD38 RPS6KA3 OGT UNC45B LARP4B PKN1 TSG101 TXN REST KCNA6 CD79A RGS11 AIPL1 HDAC6 VPS41 FKBP8 KLHL29 FBXO9 ISX FANCA MAP2K7 STK11 FBXO17 LIMK1 CILK1 HSPH1 SLC9A1 LAMP2 CTNNAL1 HIPK4 PDGFA GBP1 CPEB1 ARMC5 PPP5C MAX PARK7 GRK6 ACVR1B KCNQ4 PRKG2 TP73 ZBED4 RYK KDM4B WASL CDC37L1 CUL2 FKBP4 SIM2 FBXO38 TRADD MAP3K14 TESK1 SMURF1 PRKX MAPK6 KLHL25 AKT2 GRK7 HIF3A G2E3 TP53RK RHOB DDX24 WWP1 LYN FBXW5 YWHAB FBXL12 SNRNP200 CPEB2 APOBEC3C CHORDC1 CHAT AXIN1 BPIFB4 PSKH2 RHOBTB1 ESR1 KPNB1 CDK5R1 GNAI2 IRF2 TCF25 HNRNPA1 CAMK2A FBXO25 AKT1 NUDC AGO4 ACTG1 TSSK4 CAMKK2 BCL6 ACTB CAMKV KLHL14 TSSK6 TAB1 FLCN STK32C PRKD1 GRPEL1 CD80 CDK11B CDK2 HSF2 TTN ITGAL KLHL13 STIP1 ARRB2 EPHA4 LTBP1 TBK1 FNIP1 ERBB4 ZC3H7B LMNA XPO1 LRP5 IRAK2 FBXO33 MAP2K1 FRK KLHL10 IRAK3 GREB1 FKBPL CPEB3 ROR2 GRK2 ITGA2 NUFIP1 CAMKMT NOTCH1 RAPSN LATS2 NUAK2 S100A1 MAP3K6 SP1 TEAD2 ITGB2 STAT1 PRKD2 FBXW11 TNK2 TRIM7 SMYD2 PRKCA TRIM10 NWD1 FBXO10 CDK14 NTRK1 MAP3K1 AIP FES PGK1 DET1 FASN CDK9 RET STK38L ENC1 UNC45A MB IGF1R BTK PRKCE ANP32D NOX1 TESK2 SGK1 MAP4K4 GABARAP TYRO3 WNK4 STAT5A BBX CNN2 HBG1 FBXL14 PRKAG1 LGALS3BP BECN1 BRCA1 GUCY1B1 RUVBL1 NTRK2 ZBTB7A JAK1 FBXL3 STARD13 POGK MDM4 AICDA ULK1 CFTR HIPK2 PTK2B NTRK3 RPLP0 NFAT5 FGFR3 WSB2 APH1A GPN1 LMTK3 LY96 PASK ADRA2C ANLN YES1 RNF10 MAPK14 KIT CDKN2A CDK15 KLHL1 BCL2L1 TRIM56 CARM1 LCK TSC1 MAP3K15 NMNAT2 TLR9 EPHA2 RGS9 GABARAPL2 BRCA2 PSKH1 CDK4 PTK2 SLC6A4 TARDBP AURKB CUL4B HCFC1 SRPK1 CEBPE FHIT FLT1 TAB2 ZBTB20 KCNA5 TXNRD1 CSF1R TFDP3 PTGS2 DTX4 RHOBTB2 LNX1 HSPB1 UBA52 VIM MAP3K11 DNAAF9 MYLK4 RAD50 DYRK2 MEPCE TADA2A RCBTB1 PI4K2A NCSTN CYP2E1 ZBTB17 SNCA TSSK2 TSSK1B TBX22 STING1 HERC6 ASB6 NR1H3 PSMD1 PLK3 PRKAA1 NEK8 PRPF8 MTOR FBXW2 RGS7 PAFAH1B1 ASB4 RPS6 SPSB3 PPID BTRC IL1B RPL5 PKM ZNF215 LRSAM1 IKBKE BRAF APOBEC3G NR1I3 ZNF74 RANBP9 CUL3 SLC6A14 IARS2 MTHFD1 KLHL6 RAB40A PCGF3 SIRT1 YWHAZ FBXO24 ANXA2 TRIM17 CAPN1 CAMK2D KAT5 TRIM32 FBH1 FYN PRKAA2

Column: mmc5.xlsx-10A_vs_231_Filtered-Unnamed_0
Genes (592): BYSL EPHB4 OSTC TOP2A TTC5 BID NACA COX5B GABARAPL2 AK6 KATNA1 CPOX TPI1 PRDX4 KDM1B MMADHC HSP90AB1 IRF2BPL PKLR MEGF9 NADK VIRMA CCDC86 ABCC3 ELMOD2 SERF2 HMGN5 IRF3 VAMP4 IFI35 CDC16 SDHAF2 SELENOK RPL15 NDUFAB1 TPX2 CRACDL C3orf38 LYN HNRNPA1 AFG1L EPHA5 NOP53 SH3RF1 SVIP PFKFB4 NRBF2 SAR1A NSA2 ZDHHC20 PRKACA ESF1 MAML2 TIMP2 ABLIM3 GLUL CEMIP2 YIPF3 NVL PRUNE1 CBFA2T2 ANXA2 REEP4 PSMD14 ZMYM1 PRDX6 TTC13 PIGK NRDE2 LSM7 RFX5 KRT10 MARF1 NEDD8 RPLP1 ADD2 OXSM YRDC TSPAN14 RWDD1 TSKU NUDCD1 HINT3 AARS1 FBXL8 ACTB PAFAH1B2 RPS7 COX7A2 PLEKHA1 UBE2Q1 TMPPE SFXN4 PCF11 LRRC42 LXN VRK3 CAPZB NRAS ZMIZ1 ARFGEF3 NAA38 PZP POLE3 SC5D CCNL2 COTL1 PRPF38A ORMDL2 CHPF TIMM10 ACTBL2 ANKRD40 SPDL1 AGR2 PDCD5 WDR20 KRT14 USP1 DECR2 ZNF281 POLR2G PBK HNRNPK POLR1F NUP62 SUPT7L ERBB2 AHNAK2 HLTF FAM53C MIX23 SERPINA7 PDP1 AP3S2 PFDN4 MMGT1 SNX8 NUCB1 HMGCS1 SRSF8 DLGAP5 USP3 XIRP2 SLC35A2 NAB2 MLKL THOC5 PPIB TMEM230 ACTA1 SERAC1 CEP55 HSPE1 ALG8 LAMTOR4 VPS45 PBX1 RPL7L1 SNRPF NGFR PLXNA2 USP40 PTPN2 ADISSP CALU ADI1 HERC6 FMC1 EPPK1 UQCC1 BLVRB CUX2 ARPC5 SPINT1 SACK1D ESS2 GTF3C1 TIMP3 TUBB OCRL PSMG2 HERC4 PPP1CA SERPINE2 TOMM7 ACY1 TAF1B COMT BCAS3 UBE2S PDK2 NT5C3B MBOAT2 CTDSP1 DCD MCM3AP CKAP2L MOB2 RARS2 ROMO1 SLC25A36 IMPDH1 FBXW11 SERPINF1 HPS3 TRUB2 TK1 PHLDB2 WDTC1 TMEM258 SDHC ATP5ME HNRNPA0 RAB1B DLG3 DGUOK DERA PATL1 BOLA3 RAB6C EEF1A2 GLOD4 MINK1 ANKRD39 PSMB7 LYPLAL1 HAUS2 BRD9 SLC25A4 CCNB2 WDR74 DNTT CDIPT PARL C19orf53 SEC61A1 MTMR9 MRPL12 RBM4 FEN1 SERPINH1 ARG1 TRAPPC4 H1-4 SNX12 LSM4 CDCA3 MITF SIRT6 DHRSX DHRS4 PPP4C MRPS26 MDH2 PIN1 RAB1A EBNA1BP2 SH3RF3 LBR MAD2L1 NDUFA13 SCD GLMN COIL CLPTM1 GPN2 RING1 PPIL1 SKI TCP1 POTEI GNS UQCRB SMIM20 AFF1 RPA3 DERL1 RAB33B GEMIN8 TOR3A ATP5IF1 MRRF ASCC2 LLGL2 SECISBP2 MT-ATP8 UTP14C CCT5 ITPR2 EIF4A2 UNC50 SMARCA5 RAB11FIP2 KRAS IQGAP2 TRPC4AP HSPA8 CLDN3 PSMA2 GRPEL2 PABPC1L RAC3 ANTKMT DDX60 ANXA10 HMMR CKS1B GMEB1 PRC1 RPL18 LRP1 ETAA1 RPS6KA1 ECI1 RPL14 CLIC3 DHDDS NPM3 SEC14L1 AKTIP NOL7 IFT57 ACSF2 BPHL LAMTOR3 AMMECR1L NUBPL PNPT1 SELENOT RHEB PHYH GEMIN6 CTSL ANK1 TECPR2 MECOM STRBP ANLN RHOD PCDH7 DUS2 NDUFB4 NDUFB6 YARS1 TPD52L1 SRPRA SLC44A1 CHMP1A PCLAF TSEN54 CLIP4 GALNT6 PARK7 RPL13A GMNN CCT7 FAM234A NXF1 TUBB4B NR3C1 PRR11 MIMS1 UQCR10 POLDIP2 RPL7A ALG6 GGCX TUBB3 LTAP1 RAB3D NOP58 PDCD6 CSNK1G2 WLS JAK2 NR2C2 COX16 CLU YIPF5 RMND1 CNN2 CD320 FKBP1A GMFB GNL3 AGPAT5 SMYD5 GCDH UBP1 CIAO3 NQO1 SAMD9 FAM171A1 UBA52 PXDC1 HPCAL1 ASNS UBXN6 DDHD1 PDZD11 HM13 SLC1A5 MRPL35 SCAMP1 AKR1B15 CENPF NDFIP2 USP22 RPLP0 TIMP1 CCNB1 KRT81 SCARB2 TSG101 KNSTRN CDK2AP1 ELK1 KNOP1 COG6 RNF121 SLC12A4 MALSU1 INPP1 SLC25A6 PGGT1B TMEM209 POLB LYRM7 POTEF HNRNPC ATP2A2 ALDOC POLR3F CFAP97 TUBB8 TXNRD2 ADPGK RBM23 FAAP100 VKORC1 ABI2 SSR1 RPL23 IST1 MYO1C SFXN2 MRC2 NRP2 PRMT3 MRPL30 PTBP1 TMED9 SLC27A3 SIGMAR1 COX6B1 MUC1 NR1H2 PET100 RAC1 VMA21 ESPL1 C1D GRN ENO3 CORO1A OS9 OSTF1 NDUFB11 GCLM KPRP SELENBP1 TMEM259 IFT25 SESTD1 AURKAIP1 MAX AIMP1 UBQLN4 SERPINB12 PLK1 THADA UBE2L3 CSRP1 RC3H1 TMEM109 NRM SCAF11 TACC3 TMEM59 RPS15A ZNF787 STARD4 JMY AGMAT DDX52 NDUFA5 TST NISCH DEGS1 TAF5 PKMYT1 MAPK8IP3 HSF1 WRAP53 FRA10AC1 AHCTF1 KIF21A SMAP1 TUBB6 DDX49 POU2F3 FBLIM1 HSBP1 EWSR1 CAPNS2 UBE2C HKDC1 UQCRFS1 IMPA1 AASDHPPT ZNF148 CLIC1 SNIP1 GSTP1 ZFC3H1 MYO10 S100A4 CZIB ALG13 TBC1D2B APOA1 EIF4A1 PSMA4 EFR3A RNF220 ARID1B NUTF2 SRSF5 RAB6B SNRNP27 DESI1 HSPA4L NDUFA8 LMNB1 ASL RBBP7 TMEM87A CEP41 LMNA POSTN KIF20A CARD10 C3 EBP ADGRG6 PTPN6 PLXND1 ATP1A3 CHKB OXNAD1 RIMOC1 SLC30A5 CDC20 RNASEH2A GLMP ZNF395 PTPN14 SEC22A SLC52A2 HSPA2 XPO5 TTN RPS2 RALY YJU2 CTH PHRF1 HBB HERPUD2 PTPN1 ATP7B HSPA1L PTS TNK1 MCC GNA12 RIPK1 SLC67A1 PPIL2 LMNB2 NDUFA7

Column: mmc5.xlsx-10A_vs_468_Filtered-Unnamed_0
Genes (446): NQO1 ACSF2 PABPN1 UBFD1 KRT71 GINS1 COX6C RPS9 PISD SAFB TRNT1 NDUFB6 UBE2G2 NUP210 AGR2 EFNB1 NAP1L1 SCAMP2 MRPS34 PLK1 NDUFS5 TSNAX ATP6AP2 SLC35A2 USP1 SP100 MRPL16 GNPTAB FTH1 HPCAL1 EXOSC1 C11orf98 CDC26 MBOAT2 SH3GL1 APOL2 PTTG1 PUF60 MTNAP1 CTSB POLDIP3 HACL2 CCDC134 PBXIP1 GNAI1 ANKZF1 SDHAF2 TMEM126A RBM17 AKAP9 MPC2 ACOT8 GGH LAMTOR3 CERS2 RAD51AP1 SYMPK PFDN4 SENP3 TNFAIP2 RIMOC1 PACSIN1 AURKA CDC5L AASDHPPT MAP4 B4GALT3 TUBB1 SKP2 RPL27 POLR1G FARP2 HUS1 ADGRE5 RPL36AL TACC3 TRAPPC6B SLC1A5 NDUFA6 AIMP1 MRPS24 GPT2 CZIB PTP4A2 PSMD14 KIF4A PIAS4 TK1 TM4SF1 SIRT2 CLPTM1L KCNN4 SERPINA7 SULT2B1 EPHX1 INO80E DLST HIKESHI DDX19A LTV1 CDC42 CTCF PHKA1 ARPC3 WWTR1 PSAT1 CBX1 ENO2 MED12 PTGR2 SUMO1 RPAP1 SELENBP1 ACSF3 NDUFA13 IK BBOX1 TPX2 AZGP1 HMMR RSL1D1 RRM2 UNC50 TMED8 MFSD6 CMTM6 CKAP2 UBE2S MT1F MTA3 MRPL20 HDAC7 MT1A KIFC1 KPNA2 LSM7 NUPR1 ZNF830 ASF1B VPS45 LAMP2 FDX2 CAV1 RPL8 DERL1 NR3C1 PALM2AKAP2 CTSD SMTN AKR1C2 RBBP7 PSEN1 DTX2 UBE2T CD81 INPP1 DBN1 CRK G6PD PRMT2IP CHTF8 LMNB1 NCAPH2 MEAF6 KPNA4 ARPC4 STK26 RHOT2 NECAP1 PNPLA6 PSMG3 EI24 ZFAND2B UBAP2L ALKBH2 NUSAP1 PALS2 WAPL NOL7 OARD1 UFM1 SHC1 CCNB1 TSG101 ISG15 ALKBH5 OGFOD3 CCT7 DAZAP1 CDK5 ITIH4 TFPT RBM33 SDC4 CTSC GTF2H1 PARK7 CRIP2 MGST3 KLK5 HNRNPC SRCAP PRKRIP1 IVL NDUFS6 EXOSC10 HBB FHIP1B RNASEH2A SEC61G TFAP2A HJURP LLGL2 PRPSAP2 SLC75A1 SECISBP2L FUCA1 WDR3 SCRN2 KIF11 HIBCH CLU DDOST ATP5MF NUDT22 NOP58 GLT8D1 DDX24 PBX1 TPD52 ACTR8 TMPO PBK CIC SEC11A KRT75 GMNN ILF2 TXNDC15 QSER1 POLR2D BLOC1S5 NEDD8 NELFA PPP1R13L MARK3 SCML2 SNW1 AP2S1 MUC16 RNPEP RPLP1 LRCH4 ATP5PF MAD2L1BP DDX20 PAM16 TMT1A SCD5 POLR1F RSRC2 DUS3L CDC123 EZH2 EBP ZMIZ2 CMC4 RFX5 SSR3 COPS3 MAL2 IDH3G SIGMAR1 KRT19 AKR1B15 B2M CD151 DLGAP5 VSNL1 POLR3F LAMTOR5 CYTH2 FPGS PSMB8 UQCR10 XPO5 FA2H GEMIN7 CLSPN LIMA1 EPN1 SPDL1 CCNA2 ATF7IP KYAT3 TXN2 NUCB2 PIGK THAP12 GINS4 LAMB2 INTS13 PCNA LGALS3 DHX8 CLIP2 COMMD2 MT-CO3 DDX21 DPP7 RBPJ CDK16 TMEM40 GCAT TJP3 SDF2 MRPS6 PCIF1 NDRG1 GSTCD HLA-C UBE2G1 KIF20A SMIM12 RNF121 PAPOLA SLC1A3 PEG10 TYMS DCPH1 CCNL2 PRORP ATP6V0C MACROD1 CTNNBL1 ADIRF KIF2C NHP2 IFT25 CAT GABARAPL2 EIF4A1 SPOUT1 ZNF787 SUGP1 ARG2 ALDOC SLC4A2 COMMD3 NIN VMP1 RALB ARFRP1 SNIP1 OFD1 TMEM109 FOXP1 HSD17B7 KIF22 ENPP4 HSPA1L LIN9 RARRES1 SERPINF2 EXT2 SAMD4B BUD23 COPS6 CDC27 VMA22 CLDN1 UPF2 SRSF5 ANLN KIAA1671 UTP3 FIP1L1 VANGL1 SETDB1 PYM1 MICOS13 TBCEL GATD1 YEATS4 TATDN3 TXNL4A SRPK1 RCOR1 DNAJC17 UBE2C TTK ANXA8 PLRG1 MTCH2 ASNS YAF2 UBE2H COX20 WDR7 RPIA SERPINA3 PSMB10 CDCA5 CRYAB EPN3 RETREG3 ARB2A PTRH2 TRIM22 SLC16A2 RFC2 NFIX RANBP6 HIBADH MTRR POLR2I PCBP1 BCAP29 UBAP1 MPZL2 AGTRAP PRCC NXT1 YRDC MRPL12 CD276 NACA CNN2 MAP2 CHD3 RC3H2 GATAD2A JAGN1 COX17 SLC5A6 DENND4C KRT10 UBQLN1 C5orf22 SLC39A7 GTF3C5 DDX19B KCTD15 CELF1 RNF2 MKI67

Column: mmc5.xlsx-231_vs_468_Filtered-Unnamed_0
Genes (8): HBB HENMT1 OSTC ISG15 PRPF38A AKR1B15 POTEF HMMR

Column: mmc6.xlsx-10A_vs_231_Filtered-Unnamed_0
Genes (779): NDUFA13 CHMP1A ATF7 RCCD1 GPR180 NOPCHAP1 POLRMT POTEF HERC6 JMY SAYSD1 TNRC6A TMEM205 NISCH WWP1 ZCRB1 FOSL2 FAM8A1 GRAMD1A CAMSAP3 TXNIP NXT1 S100A9 ZFAND1 MAX CLU ETV3 UNK NQO1 TMEM259 RPL7A MTX2 MTMR3 CAMLG CHD3 SLC25A30 ERAL1 IFT57 ITFG1 UTP18 ANKIB1 DDX60 MAP4K3 CCT5 PEX6 GPS2 NOP58 ACTA1 NCAPG2 ITPRIP TAF1B PVR ASL SUPT20H SELENBP1 TFAP4 MLKL LRRC42 SAPCD2 TAF2 ARL4C TPMT RHOD SCRN2 GLMP RPL14 ACD PTS GCDH MRPS24 TTC39C CELF1 KRT14 PTPRS SKI PRKCA GRPEL2 ZNF579 RWDD1 KDM6A CARD6 RRP7A SCLT1 RAD51AP1 MPHOSPH6 PLXND1 MYD88 WDR13 IFT56 CLPTM1 ERRFI1 TRMT61A TRAPPC2L AZGP1 GALT HDAC8 FDX2 DENND1A ELK1 GFER PRXL2C FAS MB21D2 RAB33B ANAPC4 TTC9C AXL IFRD2 NDUFA7 RGS14 AHDC1 IREB2 URB2 BMI1 PDZD11 MYO10 GAN UQCR10 PPIL4 BCKDHB KNSTRN MRPL33 SMARCA2 PRKACA RAB5A ZBTB33 TIMP3 LRCH3 CUX2 TTC12 TEX2 EBAG9 TANGO6 PRC1 SDR39U1 GLCE RELL1 YIPF3 COL4A1 ALDOC TEAD1 RAB6B ARB2A GUF1 TSPO TNK1 PRICKLE3 CLDND1 CRIPT TNIK ZFR MND1 VMP1 UNC50 NOP53 FAT3 SPPL2B WDR3 DPH3 RANBP6 CLIC3 PTK2B ANLN C2orf69 PTEN MBOAT2 RNF121 FRG1 ATG4B TUT4 IQCB1 PTPN1 TDRKH SNAPC4 DNAJC15 ADGRG6 WDR75 GSTP1 EPHB4 TMEM59 KRT81 MRPL12 SNX12 LPCAT4 RAB6C ARHGEF17 DYNLT3 REL ERBB2 ABHD17B PPIL1 TIMM17A WDR26 MAN2C1 NDUFS5 AMACR CCDC59 NBEAL2 NDUFB11 ARFGEF3 SH3RF1 CHKB CEP192 ASXL2 PTPN14 MRPL35 TMPPE FADS1 DUS2 PDZD8 RUBCN LLGL2 RAB1A FPGT RIMOC1 MTHFSD TPM1 CBX2 KCNQ5 ZNF804A SRSF8 MIMS2 ISOC2 MEX3D SLC26A6 PCNX3 ZNF346 FIBP HSDL1 CDC16 WASF3 CDC42SE2 PHYH HMMR MANBAL TDP2 MCUB PIAS2 SUOX FER KNL1 NGFR DHRSX BICRA ARNT PHF21A UNC93B1 ANKRD39 RILP DDHD1 FBXO21 NTAQ1 ZHX3 CZIB ARHGAP32 PTAR1 SNRNP27 RBM23 MECOM C19orf47 TSEN54 SEPTIN8 LPIN1 HSBP1 PHC3 PTPN2 CA12 CDCA3 GEMIN8 RMND5A HSPA8 NDFIP1 NDUFAB1 LPCAT3 FBXO3 SECISBP2 SPATA33 MED31 ASNS CSTF1 RLIG1 MCC TBCK OSTF1 ACTR8 AGPAT2 SLC7A6 SEPTIN2 GGCX NDUFC2 STARD4 YAE1 CISD3 HMGCS1 KBTBD2 PIGG EIF1AD SLC25A6 CTH FBXW9 DERL1 NDUFS4 SDHAF2 CYB561D2 ATP5IF1 RSBN1L GPR39 MAU2 VRK3 TMED9 MFSD6 CANT1 AKR1C1 TMEM132A ACTBL2 SKA1 COX6B1 RIC8B TRAPPC4 PTPRU METTL5 NUDCD1 EBP SAMD9 CTSL RND3 SLC39A11 KATNA1 RCL1 RAB13 NOC4L MAML2 NRAS DGAT1 FARP2 SSR1 FEN1 NAGLU RAB2B RAB1B PSRC1 UBXN8 MSRB2 PCGF6 AK6 EAF1 KMT2B SEMA3C ABCC3 SLC27A3 NABP2 FAM162A TNK2 LOXL2 LMNB2 C6orf120 SYF2 LXN RHBDD2 TUBB OSBPL7 USP1 YJU2 PLEKHA1 ADGRG1 WDR55 PIH1D1 PGGT1B PNPT1 UBE2Q1 NR3C1 PDK2 SLC35F6 APTX LMNB1 XPO5 RNF10 SIRT6 MTFP1 MTUS1 MRPS26 TRMT13 CENPB ATF6 PIK3CA APOOL ZCCHC8 NOTCH1 RNF113A GLUL BLM USP22 ATP2A2 PABPC1L MAPKAP1 MKRN1 ARMC10 AVL9 GDE1 KRT17 ZER1 SMYD5 PPIC SEH1L FRAS1 LMBR1 TRIM2 RWDD4 IMPDH1 POU2F3 SNX14 CDC45 LLGL1 POSTN ZFAND5 SAV1 ZMIZ2 USP9Y EPC2 COMMD5 GARS1 FAM89A FBXW11 ASMTL IQGAP2 SPDL1 RPL18 TPCN1 FAM234B UBOX5 GINS2 NAA38 GLOD4 SCOC BORCS6 PCF11 BRAF ALKBH8 SFT2D2 CNN2 NSMAF SFXN4 FAM193A RMP24 PEX13 DUS3L C6orf47 MRPL16 MGME1 DNLZ PDCD5 INTS8 HMGXB4 KLF4 FAM53C CRTC2 TAF5 SLC29A2 SMPD1 HDGFL3 GATB TBPL1 TIMP1 DCAF10 NAA40 CAPNS2 TIMP2 SLC1A5 CCNY KRT20 LPIN2 PTTG1 MRPL22 MAST2 INTS2 TCEAL1 FAM20B SLC41A3 TIMM10 ARPP19 SERPINB12 SMCR8 RTL8B SLU7 VPS45 TPI1 PCDH7 CAMK2G COIL WRAP53 GPR107 EBNA1BP2 EPHX1 ARMC8 ANTXR1 UQCRB ARPC5 HM13 SNX19 DLG2 SKIC3 DHX40 PHLDA2 LSM4 SMYD3 MRRF SNIP1 THTPA BPHL RPLP0 SRPRA ZFP36L2 OCIAD2 SLC67A1 TGS1 NAT14 YPEL5 SCAMP1 AMFR MT-CO2 NKTR KCTD14 MCUR1 KLHDC4 AKR1B15 ACOT8 LIN9 TMEM87A CMIP PRPF39 DSN1 WNK3 EIF4A2 NRDE2 FKBP7 ZNF592 NHLRC3 PDP1 LRP8 MED9 FGFR1 PACS2 INPP5K OSMR BCL7B NDUFAF1 DDIT4 MT1F NDUFB6 CCNL2 NADK PRKACB PLEKHA3 TAF10 TSPAN4 CLDN3 NVL EPPK1 IFI35 MED7 SMIM20 C2CD3 ZHX1 MTFR1L HSD17B8 DLGAP4 AIMP1 NUBPL HNRNPC ZMYND8 ANAPC2 EEF1A2 SMARCD1 SASH1 NARF FAM171A1 CHD6 MALSU1 VHL TCF12 RPL7L1 TBC1D2B FKBP1A AKTIP SERPINH1 FITM2 IST1 ARHGAP23 IDH3G RABGGTB UBE2S MAPK8IP3 COX7C TOR2A JAK1 SCML2 IMPA1 RPL22L1 MBD2 EPB41L5 SH3RF3 SEC22A DCP2 PLD1 LSM14A KRT10 ACTN2 RPLP1 ZFP36L1 LAMTOR3 RCHY1 ANXA10 PRKCI RALGAPB LGALSL COMMD8 SLTM BEND3 WASF1 ARL2BP FBXO42 FAM168A BAP1 AGR2 ANTXR2 UBQLN4 ECI1 TYW5 CAPN15 RNF126 PTGR3 MEN1 LYRM7 BMPR2 DNAJB5 VIRMA PLEK2 DUSP4 CRACDL TTF1 CKAP2L NOP16 L3MBTL3 NPRL3 GALNT6 COQ8B DOLPP1 RPL29 ACBD5 SLC25A4 GPATCH2 MMADHC BTBD2 WDR54 GHDC IGF2 PSMB7 MYO9A CSNK1G2 RAD9A PPP4C CBX4 NDC1 GTF3C1 VIPAS39 SPPL2A OSTM1 ZNF326 YRDC BCKDK PSMD14 DPH1 ZNF281 AP4S1 CORO1A USP38 USP3 TIMELESS MACROH2A1 POLE3 R3HDM4 HTD2 C1orf35 DDX56 PAXIP1 PCBD2 INTS6 RPL15 MRPS18C CLIP4 OMA1 MUC1 EPN3 MLST8 DENND4A LRP1 DDX18 ALG13 NRP2 DCTN5 NUDT2 ZNRF2 THNSL1 FAM114A1 NR2C2 SPNS1 ALG6 ITPR2 MED21 BICC1 GPRIN1 ANKRD40 SMG5 PLEKHF1 PREPL FAM117B ZNF609 RPS2 UQCC1 RNF220 VMA21 KRAS EED MED13L ORMDL2 POLK MRI1 HES1 MGST3 GLG1 CLIC1 NFIC ATP1A3 INO80C DYNC2I2 ABHD5 TUBB3 SENP8 REEP4 MVB12B TMEM223 PRDX6 GPN2 FMC1 AHCTF1 STAP2 STRADA ABCD1 ESRRA TTC13 ILRUN PXMP2 HBB SMG9 SEZ6L2 PPP1R35 PFKFB4 DIS3L DYNLT2B AHNAK2 CCDC90B MCM3AP PIP TST ARRDC1 COBLL1 SLC35A2 POTEI LBR NAA80 NHEJ1 NEDD1 NDUFA3 CACTIN PAN3 TAPT1 CCDC97 DOCK1 PHLDB2

Column: mmc6.xlsx-10A_vs_468_Filtered-Unnamed_0
Genes (32): PABPN1 LACTB VMA12 HLA-B PPIL1 BET1 RAB1B RPS24 XPO5 APLP2 SLC25A4 VAMP7 INO80E CORO1A EHF FA2H MRRF MT1F THOC5 NOP58 RFC5 SOX9 CAPNS1 ARHGAP21 HMGN1 ZNHIT6 FAM162A PIP4K2A ATP1A2 CRABP2 FAM107B GMFB

Column: mmc6.xlsx-231_vs_468_Filtered-Unnamed_0
Genes (31): APC KRAS USP1 SYF2 SLC35F6 RCL1 AKR1B15 S100A9 TSPAN15 PHLDA2 TAF9 ZNF579 GTF3C1 KATNA1 PHF21A TMEM87B PDCD11 EPB41L5 SKIC3 AZGP1 RBM23 GALT PCNX3 URB2 ACTBL2 POTEF LIN9 LAGE3 HBB FAM8A1 MUC1
